Paper: PMC6205887
Gene lists read by software from the paper's tables and supplementary files (Rummagene). Names were converted to human gene symbols, whatever the organism studied; row order is not kept.

Column: v1.xml-Table_1-Associated_Gene
Genes (6): PHLDB1, EGFR, RTEL1, TERT, CDKN2B, TP53
